Gene lists read by software from the paper's tables and supplementary files (Rummagene). Names were converted to human gene symbols, whatever the organism studied; row order is not kept.

Genes (118): MPHOSPH9, PLA2G1B, CABP1, SLC15A4, TMEM132B, HCAR2, SCARB1, P2RX2, ZNF84, EP400, BRI3BP, TCTN2, P2RX7, DIABLO, ADGRD1, GATC, AACS, TMEM233, POLE, LRRC43, UBC, HCAR3, RNF34, CIT, MTRFR, CLIP1, ZNF664, CCDC62, COQ5, P2RX4, POP5, RAN, PITPNM2, ZCCHC8, SRSF9, HIP1R, ZNF10, SFSWAP, CDK2AP1, FZD10, PGAM5, TMEM132C, SBNO1, TMED2, GTF2H3, OGFOD2, ZNF140, RHOF, ATP6V0A2, PUS1, RAB35, CCDC60, SNRNP35, CAMKK2, GALNT9, MMP17, ZNF268, C12orf43, DDX55, SPPL3, DENR, KNTC1, HNF1A, ANAPC5, SRRM4, B3GNT4, CCDC92, HCAR1, PIWIL1, MORN3, GLT1D1, GCN1, RPLP0, STX2, MLXIP, PXN, RILPL2, HSPB8, ABCB9, CFAP251, COX6A1, RNF10, ZNF26, DNAH10, PRKAB1, RFLNA, ARL6IP4, RILPL1, MLEC, NCOR2, OASL, UNC119B, ACADS, ANKLE2, HPD, MSI1, VPS33A, CHFR, DDX51, PXMP2, ORAI1, RSRC2, VPS37B, IL31, DHX37, ULK1, BCL7A, FBRSL1, GOLGA3, RIMBP2, NOC4L, EIF2B1, PSMD9, BICDL1, TMEM120B, TRIAP1, DYNLL1, ZNF605
Column: NIHMS517488-supplement-5.xlsx-del_genes_annotated_LUSC_txt-12q24_32
Caption: to 95 in endometrial cancer; 42% were amplification peaks and 58% were deletion peaks; **Supplementary Table 3**

Genes (181): HBA2, THOC6, DECR2, ZNF263, UNKL, NHERF2, HBM, RPS2, PRR35, ZNF200, NHLRC4, MSRB1, ECI1, GFER, NUBP2, HAGHL, SOX8, HBQ1, DNASE1L2, ZNF213, PIGQ, BRICD5, NAA60, RAB40C, LUC7L, GREP1, WDR24, MEIOB, IFT140, RGS11, ZNF597, CORO7, CLDN6, TRAF7, PDIA2, WDR90, MRPS34, C16orf89, SEC14L5, HBA1, MGRN1, FAM234A, CCNF, SRRM2, RHOT2, C16orf96, CRAMP1, ZNF75A, NDUFB10, SLX4, PPL, PRSS21, ANKS3, SSTR5, GLIS2, MRPL28, NAGPA, CASKIN1, FLYWCH1, POLR3K, PGAP6, CEMP1, TRAP1, TPSG1, ARHGDIG, ZNF174, UQCC4, ROGDI, LMF1, ELOB, CIAO3, DNAJA3, TPSB2, ZNF205, TPSAB1, CCDC78, CAPN15, RAB26, GNG13, FAHD1, NME3, UBN1, NLRC3, E4F1, ADCY9, BICDL2, ZNF598, PRSS27, IFT38, RPL3L, ZG16B, PGP, TBC1D24, TBL3, IL32, TPSD1, CLCN7, PDPK1, CDIP1, TNFRSF12A, MEFV, METTL26, ATP6V0C, EEF2KMT, PTX4, OR1F1, PRSS33, SRL, NPW, JMJD8, NOXO1, PKMYT1, EME2, SPSB3, TFAP4, HCFC1R1, NTN3, ALG1, MLST8, TEDC2, CACNA1H, RNPS1, NME4, METRN, CORO7-PAM16, C1QTNF8, RNF151, PAQR4, NUDT16L1, MSLN, ZNF500, NMRAL1, RHBDL1, DNASE1, MAPK8IP3, ZSCAN32, OR2C1, FBXL16, ANTKMT, CHTF18, VASN, PRSS22, FLYWCH2, MCRIP2, STUB1, TMEM204, UBE2I, HS3ST6, SYNGR3, RPUSD1, KCTD5, RAB11FIP3, RHBDF1, SNRNP25, MMP25, ZSCAN10, TSR3, AXIN1, ABCA3, IGFALS, MPG, HAGH, PAM16, C16orf90, GNPTG, HMOX2, NPRL3, KREMEN2, AMDHD2, WFIKKN1, TELO2, CLDN9, TIGD7, HBZ, DNAAF8, PKD1, BAIAP3, NTHL1, CCDC154, PRSS41, UBALD1
Column: NIHMS517488-supplement-5.xlsx-del_genes_annotated_LUSC_txt-16p13_3
Caption: to 95 in endometrial cancer; 42% were amplification peaks and 58% were deletion peaks; **Supplementary Table 3**

Genes (100): DCLK2, DDX60L, PDGFC, RPS3A, FGG, GUCY1A1, NEK1, CLDN22, DCHS2, FGA, ENPP6, RWDD4, GALNT7, MFAP3L, DDX60, ANXA10, PRIMPOL, RXFP1, FBXO8, TLR2, SAP30, RNF175, GUCY1B1, CLCN3, AADAT, PLRG1, TRIM61, RBM46, CTSO, TDO2, C4orf46, TMA16, IRF2, GRIA2, TMEM192, VEGFC, TRAPPC11, RAPGEF2, KLHL2, NEIL3, MND1, SH3D19, TMEM144, FHDC1, PPID, MAB21L2, CENPU, CBR4, GASK1B, ADAM29, CDKN2AIP, AGA, TMEM131L, MAP9, NPY1R, MSMO1, FNIP2, CEP44, CPE, SFRP2, FHIP1A, NAF1, SCRG1, NPY2R, TLL1, HPF1, TRIM60, ETFDH, ARFIP1, GLRB, TKTL2, SPATA4, NPY5R, HAND2, TIGD4, SPCS3, SPOCK3, STOX2, WDR17, LRBA, PRSS48, SPMIP2, HPGD, ASIC5, GK3, LRAT, GATB, FGB, HMGB2, GLRA3, PALLD, DCTD, TRIM2, CASP3, TMEM154, CLDN24, ASB5, GPM6A, WWC2, SH3RF1
Column: NIHMS517488-supplement-5.xlsx-del_genes_annotated_LUSC_txt-4q32_2
Caption: to 95 in endometrial cancer; 42% were amplification peaks and 58% were deletion peaks; **Supplementary Table 3**

Genes (622): PCDHB3, CENPH, ST8SIA4, FABP6, SPOCK1, GCNT4, ADRA1B, ZNF454, RMND5B, HSD17B4, TMED9, SERF1A, CDX1, HAPLN1, CREBRF, RAD50, NDFIP1, FAM170A, MXD3, GMCL2, PCDHGA1, IGIP, SLC4A9, NR3C1, DMXL1, PAIP2, CCNH, CCDC69, STK10, ARSB, ANKHD1-EIF4EBP3, CYSTM1, FAM114A2, BTNL9, TRPC7, ZFP62, GRM6, CSNK1G3, CCDC125, CDO1, GPRIN1, TBCA, PCDHGC4, GABRG2, PCDHGA11, ACOT12, HNRNPAB, SAR1B, MSH3, PCDHA8, BDP1, IL9, SYNPO, FBXW11, NOP16, HTR4, SSBP2, UIMC1, HNRNPH1, WWC1, HMGCR, COX7C, C5orf47, ZFP2, SNX24, SPATA24, PTCD2, EIF4E1B, PCDHAC2, ZCCHC10, DCTN4, LTC4S, PCDHGA3, PCDHGA5, SMN1, PHYKPL, WDR55, MED7, SRP19, CDC25C, PCDHB12, FAT2, NEUROG1, CPEB4, MGAT4B, SOWAHA, PDE8B, GRK6, SPDL1, KCNMB1, SCGB3A2, BTNL8, F2RL1, FNIP1, SPINK1, PPARGC1B, MYOZ3, SPRY4, STARD4, LARP1, HMHB1, PRELID1, ADRB2, EIF4EBP3, CCNG1, RUFY1, FSTL4, ELL2, PCDHB8, SLC25A48, MAN2A1, ANKRA2, XRCC4, PCDHB1, GLRA1, ARB2A, TMEM161B, PCDH1, SLC36A1, GLRX, LECT2, ZNF354A, NUDT12, PCDHB10, IL17B, SLCO6A1, PFN3, PKD2L2, CCDC112, CXCL14, SLU7, FAM193B, SPINK13, ARHGAP26, ZNF354B, PCDHGA6, PCDHA9, CATSPER3, SH3PXD2B, C5orf46, FGF18, AFF4, COMMD10, FAM153A, PCDHB5, CNOT8, MAP1B, ZBED3, ANXA6, SKP1, ETF1, ADAM19, PITX1, SEC24A, PCDHGA2, ALDH7A1, LARS1, MAML1, HSPA9, KCTD16, CMYA5, PTTG1, MFAP3, HINT1, SCAMP1, CCNI2, SLF1, CARTPT, WNT8A, POC5, SLC22A5, ERAP2, PCDHB14, PROP1, RNF130, DUSP1, ARSI, THBS4, SHROOM1, ZNF354C, UBE2B, SNCB, MRPL22, ZMAT2, GRAMD2B, FGF1, SEMA6A, SIMC1, MRNIP, MGAT1, EDIL3, MACROH2A1, LSM11, PCDHGA12, RFESD, LHFPL2, ARHGEF37, PRR7, TRIM41, SRFBP1, TNIP1, DTWD2, FCHO2, JMY, TRIM36, OR2V2, STK32A, GABRA1, SPATA9, DDX46, RBM27, OR2Y1, FAM13B, RBM22, GPR151, TNFAIP8, SLC35A4, GDF9, GRPEL2, PCBD2, KCNIP1, DELE1, ABLIM3, TSPAN17, MEGF10, INSYN2B, ZNF346, PCDHA3, C5orf24, DCP2, TMED7-TICAM2, IRF1, SLC12A2, B4GALT7, GABRA6, SLC25A2, RGMB, CERT1, KIAA0825, SMIM3, SPMIP10, N4BP3, RANBP17, TMCO6, SGCD, G3BP1, MZB1, RIOK2, IL13, CXXC5, TSSK1B, PDE6A, FNDC9, APBB3, PPP2R2B, SLC36A2, PRRC1, SERF1B, EGR1, DND1, ADAMTS19, ECSCR, MEF2C, SRA1, SLC36A3, LOX, HOMER1, ZNF366, MBLAC2, DOK3, SLC23A1, SH3TC2, KGD4, SLIT3, CETN3, NEURL1B, CSF2, PCDHGC5, STC2, CCNB1, ZCCHC9, CLK4, IK, PSD2, ATG10, PCDHA5, F2RL2, GPR150, POLR3G, SLC27A6, IL12B, TGFBI, PCDHGC3, PWWP2A, KLHL3, PCDHGA8, TMEM167A, PCDHGB3, HMMR, REEP2, TLX3, PCDHA7, PDLIM4, C5orf52, TAF9, SOX30, FLT4, ATP6V0E1, CBY3, ZNF608, RGS14, CLINT1, CPLX2, KIF20A, FBN2, MCCC2, PCDHB4, C5orf58, BNIP1, PCDHGB4, CDC23, GALNT10, HNRNPA0, GABRP, PCDH12, EPB41L4A, NDST1, DNAJC18, UQCRQ, ZBED8, PCDHA10, CD180, ZFYVE16, RACK1, LYSMD3, GRXCR2, GARIN3, P4HA2, PURA, CAMLG, PCDHB6, OCLN, XTBD1, GPX3, CSF1R, UTP15, PCDHA4, WDR36, PJA2, RNF145, SLC34A1, MYOT, GNPDA1, SLC30A5, SPINK9, PRELID2, RPS23, PCDHGA10, YTHDC2, VDAC1, MACIR, NSA2, SQSTM1, MARVELD2, HIGD2A, FCHSD1, PCDHGB6, NR2F1, TCERG1, FOXD1, TRIM52, RAB24, PPIC, SPINK14, LMAN2, BTNL3, C1QTNF2, RHOBTB3, IRGM, LRRTM2, HAVCR2, SLC22A4, PCDHGA9, DMGDH, IL5, PPIP5K2, SERINC5, SH3RF2, F12, HMGXB3, KIF3A, GEMIN5, PCDHA1, SLC6A7, EBF1, GFPT2, VCAN, BHMT2, BHMT, NREP, SKIC3, SPINK6, LEAP2, WDR41, FOXI1, DBN1, ATP10B, UBE2D2, MTX3, FAM169A, RASGRF2, PGGT1B, ARL10, TBC1D9B, MATR3, ADAMTS2, NDUFA2, SNX2, UNC5A, PANK3, ATG12, NAIP, RPS14, ERAP1, KCNN2, GTF2H2, ERGIC1, CHSY3, CEP120, ZNF879, POLK, HAVCR1, PAM, EFNA5, ARHGEF28, DPYSL3, TTC1, FAM174A, FGFR4, HAND1, PCDHB2, C5orf15, PCDHB7, LMNB1, CANX, PFDN1, CD74, PDLIM7, TSLP, HBEGF, CSNK1A1, SLC26A2, FER, NHP2, DCANP1, SLCO4C1, SV2C, POU5F2, NUDCD2, PCDHB15, GM2A, NME5, GFM2, BOD1, F2R, PCDHA13, SFXN1, CYFIP2, YIPF5, MRPS27, CRHBP, CDC42SE2, PROB1, RELL2, RAD17, TMED7, CKMT2, AP3S1, COL23A1, PPP1R2B, CAMK2A, AGGF1, OR4F3, PCDHAC1, TCF7, UBTD2, LVRN, DRD1, DDX41, NSG2, TNPO1, ENC1, HEXB, STING1, RNF14, NKX2-5, ARRDC3, TXNDC15, CLTB, CDKL3, EFCAB9, PCDHGA7, RNF44, TICAM2, GFRA3, FBXL17, MCTP1, SIL1, HARS1, CDHR2, LCP2, DIAPH1, CDK7, PCSK1, PCDHA12, HRH2, SPINK5, POU4F3, IQGAP2, LNPEP, HK3, GABRB2, NMUR2, CAMK4, GRIA1, NRG2, CNOT6, TMEM232, KIAA1191, IL3, FAM151B, LYRM7, MSX2, PCDHGB2, UBLCP1, PCDHGA4, PCDHA11, ISOC1, MAT2B, RASGEF1C, SPINK7, SCGB3A1, PLAC8L1, ANKRD31, AFAP1L1, FAF2, CTNNA1, ATOX1, LIX1, SNCAIP, PRR16, JAKMIP2, AP3B1, PCDHGB7, PDGFRB, PHAX, ITK, TMEM174, OR4F29, CAST, ARSK, GTF2H2C_2, BTF3, FAM81B, KIF4B, PCDHA2, MAPK9, PCYOX1L, SPZ1, ADGRV1, TMEM171, PCDHGB1, PCDHA6, TCOF1, DHFR, ZNF474, ACSL6, RPL26L1, MAST4, CD14, PCDHB9, PCDHB16, PCDHB11, PPP2CA, FEM1C, TIFAB, SMAD5, PCDHB13, HSPA4, RARS1, IL4, DOCK2, THOC3, CCNJL, SPARC, REEP5, TENT2, SLC25A46, RAPGEF6, FAM53C, NIPAL4, MCC, PCDHGB5, TIMD4, ANKRD34B, C5orf63, GIN1, FTMT, TIGD6, THG1L, ANKHD1, FBLL1, FBXO38, GTF2H2C, ARAP3, S100Z, SAP30L, FAXDC2, CTXN3, HARS2, OTP, TAF7
Column: NIHMS517488-supplement-5.xlsx-del_genes_annotated_LUSC_txt-5q31_1
Caption: to 95 in endometrial cancer; 42% were amplification peaks and 58% were deletion peaks; **Supplementary Table 3**

Genes (75): DHX34, NPAS1, SELENOW, KCNJ14, CCDC61, GRIN2D, C5AR2, ZNF114, CALM3, FGF21, NOP53, NAPA, EHD2, RPL18, GNG8, SAE1, IGFL1, STRN4, IGFL2, SPACA4, CABP5, SACK1E, PLA2G4C, IGFL4, BICRA, ZC3H4, HIF3A, AP2S1, CARD8, BSPH1, TMEM143, PNMA8B, SYNGR4, PNMA8A, ODAD1, HSD17B14, SLC8A2, CCDC9, FKRP, PTGIR, KPTN, FUT1, ZNF541, SULT2B1, EMP3, ARHGAP35, CA11, PPP5C, C5AR1, BCAT2, KDELR1, IGFL3, CCDC8, SULT2A1, LMTK3, ELSPBP1, PGLYRP1, INAFM1, CYTH2, BBC3, DACT3, PRKD2, TMEM160, NTN5, DBP, GRWD1, SLC1A5, FUT2, IZUMO1, CRX, SPHK2, MEIS3, MAMSTR, RASIP1, LIG1
Column: NIHMS517488-supplement-5.xlsx-del_genes_annotated_LUSC_txt-19q13_32
Caption: to 95 in endometrial cancer; 42% were amplification peaks and 58% were deletion peaks; **Supplementary Table 3**

Genes (34): PDE9A, WDR4, RIPK4, CBS, ABCG1, ERG, NDUFV3, ETS2, GET1, ZBTB21, TFF2, LCA5L, CRYAA, MX1, B3GALT5, TMPRSS2, TMPRSS3, TFF3, BACE2, SLC37A1, MX2, SH3BGR, PCP4, SIK1, RSPH1, IGSF5, PSMG1, HMGN1, PKNOX1, UBASH3A, FAM3B, TFF1, UMODL1, C2CD2
Column: NIHMS517488-supplement-5.xlsx-del_genes_annotated_LUSC_txt-21q22_3
Caption: to 95 in endometrial cancer; 42% were amplification peaks and 58% were deletion peaks; **Supplementary Table 3**

Genes (34): FAM47B, CFAP47, TMEM47, FAM47A, EFHC2, DUSP21, PRRG1, LANCL3, GPR82, MAOA, GPR34, H2AP, CASK, PPP1R2C, XK, FTHL17, CYBB, MED14, SRPX, TSPAN7, USP9X, MAGEB16, CXorf38, DDX3X, FAM47C, MID1IP1, OTC, DYNLT3, NYX, ATP6AP2, FUNDC1, MAOB, NDP, SYTL5
Column: NIHMS517488-supplement-5.xlsx-del_genes_annotated_LUSC_txt-Xp21_1
Caption: to 95 in endometrial cancer; 42% were amplification peaks and 58% were deletion peaks; **Supplementary Table 3**

Genes (143): ZNF770, GCHFR, PLCB2, GANC, COXFA4L3, OTUD7A, RASGRP1, CKMT1B, TYRO3, CTXN2, CHRM5, BAHD1, CCDC9B, TUBGCP4, TTBK2, KNL1, DISP2, INO80, IVD, SLC28A2, STARD9, TMEM87A, HAUS2, SLC12A6, EMC4, NDUFAF1, EHD4, TSLIG3B, CDAN1, MAPDA, ANKRD63, FSIP1, EPB42, JMJD7, CHRNA7, KNSTRN, GOLM2, NOP10, TRIM69, ZSCAN29, MYEF2, DUT, SCG5, RHOV, DUOX2, CDIN1, RMDN3, NUTM1, TGM5, SERINC4, EIF3J, ZFYVE19, STRC, SEMA6D, WDR76, SPTBN5, DUOXA1, TERB2, MAP1A, C15orf62, NUSAP1, SQOR, UBR1, LPCAT4, MGA, RPUSD2, RYR3, ARHGAP11A, CCDC32, PPP1R14D, LCMT2, LRRC57, AQR, PATL2, DUOXA2, VPS18, JMJD7-PLA2G4B, LTK, FRMD5, SRP14, SERF2, CHAC1, DLL4, SPG11, RTF1, PLA2G4F, SORD, EXD1, PAK6, BLOC1S6, SPRED1, TMEM62, SLC30A4, FMN1, PGBD4, CTDSPL2, PLA2G4D, CCNDBP1, CATSPER2, SHF, KATNBL1, SLC24A5, MEIS2, TMCO5A, DNAJC17, SLC12A1, PLA2G4B, CKMT1A, GPR176, KLF13, SNAP23, GATM, BMF, ZNF106, GOLGA8A, TGM7, EIF2AK4, DPH6, RPAP1, CHST14, MAPKBP1, THBS1, GREM1, GOLGA8B, PPIP5K1, EMC7, ITPKA, PDIA3, OIP5, MFAP1, GJD2, CAPN3, DUOX1, AVEN, HYPK, RAD51, PHGR1, ELL3, AFG2B, VPS39, SPINT1, ACTC1, PLA2G4E
Column: NIHMS517488-supplement-5.xlsx-del_genes_annotated_LUSC_txt-15q21_1
Caption: to 95 in endometrial cancer; 42% were amplification peaks and 58% were deletion peaks; **Supplementary Table 3**

Genes (17): MEX3D, REXO1, UQCR11, REEP6, RPS15, TCF3, DAZAP1, GAMT, PLK5, C19orf25, MBD3, KLF16, ONECUT3, APC2, PCSK4, ADAMTSL5, ATP8B3
Column: NIHMS517488-supplement-5.xlsx-del_genes_annotated_OV_txt-19p13_3
Caption: to 95 in endometrial cancer; 42% were amplification peaks and 58% were deletion peaks; **Supplementary Table 3**

Genes (10): IRF7, LRRC56, LMNTD2, TMEM80, EPS8L2, DEAF1, DRD4, CDHR5, RASSF7, SCT
Column: NIHMS517488-supplement-5.xlsx-del_genes_annotated_OV_txt-11p15_5
Caption: to 95 in endometrial cancer; 42% were amplification peaks and 58% were deletion peaks; **Supplementary Table 3**

Genes (11): HMGCR, ENC1, ANKRD31, HEXB, CERT1, FAM169A, NSA2, POLK, POC5, GFM2, GCNT4
Column: NIHMS517488-supplement-5.xlsx-del_genes_annotated_OV_txt-5q13_3
Caption: to 95 in endometrial cancer; 42% were amplification peaks and 58% were deletion peaks; **Supplementary Table 3**

Genes (63): INTS15, ZNF853, OCM, ZNF12, MMD2, FOXK1, MAD1L1, RSPH10B2, SLC29A4, USP42, AMZ1, TNRC18, GET4, ACTB, RNF216, CYTH3, GNA12, PRKAR1B, CHST12, MICALL2, CCZ1, FSCN1, CYP2W1, LFNG, DNAAF5, COX19, ZFAND2A, CARD11, GPER1, ZDHHC4, SNX8, NUDT1, BRAT1, SUN1, KDELR2, AIMP2, PDGFA, RBAK-RBAKDN, CCZ1B, FBXL18, EIF2AK1, PSMG3, TTYH3, EIF3B, IQCE, RADIL, PMS2, GRID2IP, ADAP1, TMEM184A, GPR146, WIPI2, AP5Z1, RBAK, MRM2, ELFN1, PAPOLB, INTS1, CHLSN, MAFK, DAGLB, FAM20C, UNCX
Column: NIHMS517488-supplement-5.xlsx-del_genes_annotated_OV_txt-7p22_1
Caption: to 95 in endometrial cancer; 42% were amplification peaks and 58% were deletion peaks; **Supplementary Table 3**

Genes (28): NFATC1, CNDP1, TXNL4A, CTDP1, MBP, ADNP2, CYB5A, ZNF407, PARD6G, SALL3, SMIM21, ATP9B, CNDP2, ZNF516, DIPK1C, ZNF236, SLC66A2, TSHZ1, KCNG2, FBXO15, PTGR3, C18orf63, TIMM21, CBLN2, RBFA, HSBP1L1, GALR1, NETO1
Column: NIHMS517488-supplement-5.xlsx-del_genes_annotated_OV_txt-18q23
Caption: to 95 in endometrial cancer; 42% were amplification peaks and 58% were deletion peaks; **Supplementary Table 3**

Genes (120): CC2D2B, PDLIM1, POLL, UBTD1, WBP1L, DNMBP, MARVELD1, SFXN2, CNNM1, PAX2, ARHGAP19, ABCC2, LBX1, ZNF518A, AS3MT, WNT8B, LZTS2, TLX1, SLIT1, GOT1, NDUFB8, STN1, COX15, ENTPD1, ALDH18A1, ATP5MK, SFXN3, SLC25A28, HELLS, TAF5, NPM3, ARL3, DPCD, CYP17A1, SFRP5, ACSM6, FBXW4, LCOR, LOXL4, PKD2L1, NT5C2, MORN4, ZFYVE27, CYP2C18, KAZALD1, HPS6, CCNJ, HOGA1, CUEDC2, NKX2-3, CPN1, AVPI1, SEMA4G, NEURL1, CYP2C9, TM9SF3, NOLC1, ERLIN1, CALHM3, PDCD11, SLK, SLF2, DNTT, CUTC, SLC68A1, CYP2C19, INA, EXOSC1, PGAM1, ACTR1A, SCD, FBXL15, NFKB2, C10orf95, ELOVL3, CYP2C8, MMS19, C10orf62, CRTAC1, BTRC, BORCS7, PITX3, FGF8, CHUK, SEC31B, CALHM1, PCGF6, OGA, PYROXD2, ZDHHC16, PDZD7, TCTN3, PSD, ANKRD2, ENTPD7, PIK3AP1, HIF1AN, MRPL43, GOLGA7B, SORBS1, RRP12, HPS1, PPRC1, CWF19L1, CNNM2, PI4K2A, FRAT2, BLNK, TLL2, R3HCC1L, CALHM2, TRIM8, ARMH3, BLOC1S2, FRAT1, LDB1, SH3PXD2A, KCNIP2, OPALIN, GBF1
Column: NIHMS517488-supplement-5.xlsx-del_genes_annotated_OV_txt-10q24_2
Caption: to 95 in endometrial cancer; 42% were amplification peaks and 58% were deletion peaks; **Supplementary Table 3**

Genes (56): DRC11, GBX2, DTYMK, COL6A3, AGXT, KIF1A, FARP2, TWIST2, IFT54, MTERF4, D2HGDH, PASK, UBE2F, SCLY, AQP12B, ANO7, ASB1, MLPH, BOK, THAP4, RNPEPL1, PPP1R7, HDLBP, ILKAP, OR6B2, ESPNL, LRRFIP1, ACKR3, RAMP1, OTOS, NDUFA10, GPR35, GAL3ST2, PRR21, COPS8, ANKMY1, OR6B3, AQP12A, COPS9, DUSP28, GPC1, MAB21L4, KLHL30, RBM44, PER2, SNED1, NEU4, HES6, ATG4B, ASB18, PRLH, STK25, RAB17, CAPN10, PDCD1, AGAP1
Column: NIHMS517488-supplement-5.xlsx-del_genes_annotated_OV_txt-2q37_3
Caption: to 95 in endometrial cancer; 42% were amplification peaks and 58% were deletion peaks; **Supplementary Table 3**

Genes (81): NACC2, LCN10, BARHL1, DNLZ, GTF3C5, SURF6, ADAMTSL2, QRFP, SNAPC4, LCN1, PRRC2B, SPACA9, FCN1, LAMC3, DIPK1B, SETX, TTF1, GLT6D1, AIF1L, FAM78A, AGPAT2, SOHLH1, ENTR1, VAV2, ABL1, GBGT1, PLPP7, CAMSAP1, DDX31, OBP2A, POMT1, UBAC1, CARD9, PPP1R26, GPSM1, BRD3OS, FIBCD1, OBP2B, LCN6, MYMK, CEL, FCN2, RALGDS, QSOX2, NTNG2, RPL7A, COL5A1, GFI1B, ABO, REXO4, KCNT1, UCK1, INPP5E, PIERCE1, DBH, PMPCA, RAPGEF1, WDR5, RXRA, LCN9, SLC2A6, LHX3, OLFM1, ADAMTS13, PAEP, TMEM250, CACFD1, EGFL7, AK8, SURF2, SURF1, STKLD1, NUP214, MRPS2, SURF4, FAM163B, SEC16A, CFAP77, MED22, MED27, SARDH
Column: NIHMS517488-supplement-5.xlsx-del_genes_annotated_OV_txt-9q34_3
Caption: to 95 in endometrial cancer; 42% were amplification peaks and 58% were deletion peaks; **Supplementary Table 3**

Genes (26): ZNF544, RPS5, UBE2M, ZNF324B, ZNF497, ZNF8, ZNF274, ZNF324, ZNF418, A1BG, ZNF606, ZBTB45, C19orf18, ZNF417, ZNF584, ZSCAN18, SLC27A5, ZNF256, ZNF837, ZSCAN22, ZSCAN1, ZNF446, ZNF329, ZNF135, MZF1, CHMP2A
Column: NIHMS517488-supplement-5.xlsx-del_genes_annotated_OV_txt-19q13_43
Caption: to 95 in endometrial cancer; 42% were amplification peaks and 58% were deletion peaks; **Supplementary Table 3**

Genes (63): SYNJ2BP, PPP2R5E, SMOC1, GPX2, CHURC1-FNTB, MED6, ATP6V1D, SPTB, FUT8, COX16, SGPP1, ZBTB1, ADAM20, DCAF5, SYT16, WDR89, SIPA1L1, ADAM21, RDH12, PLEKHH1, MAX, KCNH5, EIF2S1, PPP1R36, TTC9, ARG2, ACTN1, SRSF5, SLC39A9, SYNE2, GALNT16, PLEKHD1, TMEM229B, CCDC177, PIGH, AKAP5, MTHFD1, HSPA2, PALS1, GPHB5, SUSD6, SNAPC1, CCDC196, SLC8A3, FNTB, RDH11, ZFYVE26, CHURC1, PLEK2, ESR2, ZBTB25, MAP3K9, GARIN2, RHOJ, PLEKHG3, HIF1A, PCNX1, ERH, RAB15, VTI1B, SYNJ2BP-COX16, EXD2, SLC10A1
Column: NIHMS517488-supplement-5.xlsx-del_genes_annotated_OV_txt-14q23_3
Caption: to 95 in endometrial cancer; 42% were amplification peaks and 58% were deletion peaks; **Supplementary Table 3**

Genes (6): CHL1, TRNT1, CNTN6, IL5RA, CRBN, LRRN1
Column: NIHMS517488-supplement-5.xlsx-del_genes_annotated_OV_txt-3p26_3
Caption: to 95 in endometrial cancer; 42% were amplification peaks and 58% were deletion peaks; **Supplementary Table 3**

Genes (25): FLI1, ADAMTS15, ADAMTS8, B3GAT1, ST14, NFRKB, NCAPD3, SNX19, KCNJ5, GLB1L3, KCNJ1, APLP2, GLB1L2, ACAD8, TP53AIP1, VPS26B, ARHGAP32, BARX2, TMEM45B, THYN1, SPATA19, ETS1, ZBTB44, JAM3, IGSF9B
Column: NIHMS517488-supplement-5.xlsx-del_genes_annotated_OV_txt-11q25
Caption: to 95 in endometrial cancer; 42% were amplification peaks and 58% were deletion peaks; **Supplementary Table 3**

Genes (72): WDR4, ITGB2, RRP1B, PTTG1IP, COL6A1, C2CD2, PDE9A, MCM3AP, SLC19A1, KRTAP12-2, SIK1, KRTAP10-3, FTCD, SLC37A1, TMPRSS3, COL18A1, PCBP3, KRTAP10-1, KRTAP10-6, RSPH1, KRTAP10-8, CSTB, SUMO3, LRRC3, SLX9, KRTAP10-7, PKNOX1, CBS, CRYAA, UMODL1, PWP2, ADARB1, POFUT2, YBEY, HSF2BP, TFF2, ZBTB21, KRTAP10-5, DIP2A, ABCG1, KRTAP12-3, NDUFV3, UBE2G2, AGPAT3, UBASH3A, TFF1, SPATC1L, KRTAP10-4, TRPM2, KRTAP10-12, KRTAP10-2, ICOSLG, C21orf58, KRTAP12-1, KRTAP10-10, KRTAP10-11, S100B, KRTAP12-4, TSPEAR, TFF3, DNMT3L, RIPK4, RRP1, COL6A2, PFKL, GATD3, CFAP410, PDXK, PCNT, LSS, TRAPPC10, KRTAP10-9
Column: NIHMS517488-supplement-5.xlsx-del_genes_annotated_OV_txt-21q22_3
Caption: to 95 in endometrial cancer; 42% were amplification peaks and 58% were deletion peaks; **Supplementary Table 3**

Genes (154): DNAH1, TREX1, RASSF1, GNL3, RAD54L2, POC1A, LSMEM2, CELSR3, SLC38A3, IQCF3, SLC25A20, ABHD6, PCBP4, DUSP7, HYAL2, PARP3, ARHGEF3, TUSC2, PPM1M, DCAF1, IL17RD, STAB1, CCDC66, ABHD14A-ACY1, UCN2, ACTR8, BSN, NT5DC2, CCDC51, DALRD3, GPX1, RBM15B, IQCF6, ITIH1, UQCRC1, TLR9, PFKFB4, WDR6, SELENOK, ARF4, AMIGO3, TASOR, NPRL2, WNT5A, GRM2, RNF123, IHO1, NCKIPSD, HEMK1, KLHDC8B, P4HTM, STIMATE-MUSTN1, TEX264, USP19, NISCH, CHDH, TWF2, RHOA, RPL29, NEK4, SPATA12, PDHB, CISH, TMEM115, UQCC5, STIMATE, ABHD14B, ASB14, RBM5, AMT, SEMA3G, ATRIP, FAM107A, IP6K2, ACOX2, MON1A, C3orf18, HESX1, MANF, RFT1, QRICH1, CFAP20DC, PXK, CACNA2D2, MUSTN1, PRKCD, TMEM89, LAMB2, IQCF5, INKA1, ALAS1, SEMA3B, CAMKV, HYAL3, LRTM1, CACNA1D, GLT8D1, PLXNB1, DCP1A, GPR62, GLYCTK, DNASE1L3, RBM6, TRAIP, ARIH2, IFRD2, NICN1, UBA7, PRKAR2A, CYB561D2, TKT, DOCK3, PDE12, SPCS1, MAPKAPK3, ZMYND10, MST1R, RPP14, GNAI2, GMPPB, NDUFAF3, CDHR4, SLC26A6, ITIH3, TMA7, APPL1, DAG1, COL7A1, ABHD14A, IQCF1, TNNC1, SLMAP, IL17RB, SEMA3F, C3orf62, SHISA5, TCTA, FAM3D, HYAL1, FLNB, RRP9, MST1, ACY1, KCTD6, IQCF2, GNAT1, APEH, USP4, IMPDH2, CCDC71, IP6K1, ITIH4, DENND6A, WDR82
Column: NIHMS517488-supplement-5.xlsx-del_genes_annotated_OV_txt-3p21_1
Caption: to 95 in endometrial cancer; 42% were amplification peaks and 58% were deletion peaks; **Supplementary Table 3**

Genes (100): FOXA3, IGFL4, C5AR2, FUT1, ODAD1, C5AR1, NOVA2, CCDC8, TMEM143, SACK1E, GPR4, KCNJ14, FBXO46, INAFM1, QPCTL, IGFL2, PPM1N, TMEM160, SLC8A2, CRX, SAE1, LMTK3, NTN5, PLA2G4C, GNG8, SPHK2, POLR1G, PGLYRP1, SULT2B1, SYMPK, LIG1, ZC3H4, GIPR, PNMA8A, DMPK, FKRP, SNRPD2, IRF2BP1, DMWD, AP2S1, DACT3, IGFL3, IGFL1, ZNF114, DHX34, NOP53, EMP3, CABP5, CA11, CYTH2, MYPOP, KDELR1, RTN2, EHD2, RSPH6A, BBC3, CCDC9, SELENOW, FUT2, NAPA, FOSB, BSPH1, SIX5, PPP5C, ERCC1, NPAS1, STRN4, FGF21, PRKD2, CALM3, RPL18, RASIP1, MAMSTR, CARD8, PTGIR, OPA3, DBP, PPP1R13L, ZNF541, SPACA4, CKM, EML2, GRWD1, SYNGR4, MEIS3, BCAT2, PNMA8B, IZUMO1, ELSPBP1, KLC3, VASP, KPTN, SLC1A5, ARHGAP35, CCDC61, HIF3A, GRIN2D, BICRA, SULT2A1, NANOS2
Column: NIHMS517488-supplement-5.xlsx-del_genes_annotated_OV_txt-19q13_32
Caption: to 95 in endometrial cancer; 42% were amplification peaks and 58% were deletion peaks; **Supplementary Table 3**

Genes (72): RDH14, HS1BP3, PXDN, ATP6V1C2, CPSF3, IAH1, GREB1, ROCK2, ACP1, KCNS3, CYRIA, RNASEH1, TAF1B, ADAM17, MSGN1, OSR1, ODC1, CIMIP5, ALLC, DDX1, E2F6, TRIB2, ITGB1BP1, KIDINS220, LPIN1, SNTG2, VSNL1, APOB, RPS7, SLC66A3, GEN1, LDAH, PUM2, MATN3, LRATD1, KLF11, SMC6, TRAPPC12, NTSR2, RRM2, RSAD2, NT5C1B-RDH14, MBOAT2, EIPR1, NOL10, HPCAL1, TMEM18, GRHL1, MYT1L, SH3YL1, RHOB, ALKAL2, RAD51AP2, NBAS, CYS1, ASAP2, COLEC11, SDC1, FAM110C, CMPK2, LAPTM4A, KCNF1, PDIA6, NT5C1B, SOX11, ADI1, ID2, TTC32, WDR35, TPO, GDF7, RNF144A
Column: NIHMS517488-supplement-5.xlsx-del_genes_annotated_OV_txt-2p25_3
Caption: to 95 in endometrial cancer; 42% were amplification peaks and 58% were deletion peaks; **Supplementary Table 3**

Genes (46): TRAF5, FLVCR1, SERTAD4, LPGAT1, GARIN4, KCNK2, TGFB2, PTPN14, TATDN3, G0S2, PROX1, ANGEL2, SPATA45, SYT14, CAMK1G, CD34, IRF6, KCTD3, GPATCH2, RRP15, TRAF3IP3, RPS6KC1, PPP2R5A, ATF3, HSD11B1, NENF, INTS7, ESRRG, PACC1, CENPF, VASH2, NSL1, DTL, RCOR3, KCNH1, NEK2, PLXNA2, RD3, UTP25, HHAT, SLC30A1, LAMB3, SPATA17, C1orf74, LYPLAL1, BATF3
Column: NIHMS517488-supplement-5.xlsx-del_genes_annotated_OV_txt-1q41
Caption: to 95 in endometrial cancer; 42% were amplification peaks and 58% were deletion peaks; **Supplementary Table 3**

Genes (31): LRRC27, MTG1, PPP2R2D, SPRN, EBF3, CALY, DPYSL4, ZNF511, ECHS1, VENTX, GLRX3, DUX4, CYP2E1, KNDC1, PAOX, PRAP1, NKX6-2, FRG2B, BNIP3, CFAP46, JAKMIP3, ADGRA1, TCERG1L, ADAM8, TUBGCP2, STK32C, FUOM, UTF1, INPP5A, MGMT, SYCE1
Column: NIHMS517488-supplement-5.xlsx-del_genes_annotated_OV_txt-10q26_3
Caption: to 95 in endometrial cancer; 42% were amplification peaks and 58% were deletion peaks; **Supplementary Table 3**

Genes (8): NUDC, NR0B2, GPN2, KDF1, SFN, GPATCH3, ZDHHC18, PIGV
Column: NIHMS517488-supplement-5.xlsx-del_genes_annotated_UCEC_txt-1p36_11
Caption: to 95 in endometrial cancer; 42% were amplification peaks and 58% were deletion peaks; **Supplementary Table 3**

Genes (66): ADAT3, FGF22, PLPPR3, OR4F17, MEX3D, MADCAM1, ONECUT3, PLK5, FSTL3, WDR18, REXO1, KISS1R, RNF126, PRSS57, TCF3, GRIN3B, CDC34, ELANE, KLF16, ABHD17A, CIRBP, DAZAP1, RPS15, PCSK4, MED16, TMEM259, CBARP, PTBP1, POLRMT, NDUFS7, CFD, ADAMTSL5, SPMAP2, ABCA7, FAM174C, PRTN3, EFNA2, GZMM, BSG, MISP, UQCR11, REEP6, SCAMP4, POLR2E, R3HDM4, C2CD4C, ARID3A, ARHGAP45, APC2, MBD3, PALM, CNN2, HCN2, MIER2, MIDN, ATP8B3, ATP5F1D, SHC2, GAMT, AZU1, SBNO2, GPX4, CIMAP1D, C19orf25, TPGS1, PLPP2
Column: NIHMS517488-supplement-5.xlsx-del_genes_annotated_UCEC_txt-19p13_3_1
Caption: to 95 in endometrial cancer; 42% were amplification peaks and 58% were deletion peaks; **Supplementary Table 3**

Genes (121): PLA2G4D, ITPKA, MAP1A, C15orf62, MGA, CCDC32, NDUFAF1, GPR176, KATNBL1, PAK6, FSIP1, PPIP5K1, ZFYVE19, PHGR1, ACTC1, RMDN3, SCG5, RYR3, GJD2, MTMR10, GANC, OIP5, SPRED1, DNAJC17, JMJD7-PLA2G4B, TUBGCP4, NUSAP1, CCDC9B, FAN1, CCNDBP1, TGM5, SPINT1, CDAN1, OTUD7A, SLC12A6, VPS39, RHOV, INO80, PLA2G4E, CHRM5, EHD4, IVD, TJP1, TGM7, NOP10, RTF1, TMCO5A, GCHFR, TYRO3, STARD9, THBS1, NSMCE3, KLF13, FMN1, MEIS2, DPH6, PPP1R14D, TRPM1, GREM1, NUTM1, ENTREP2, DISP2, LTK, ZSCAN29, EPB42, GOLGA8B, CKMT1B, ZNF106, SPTBN5, CKMT1A, MAPKBP1, PGBD4, PLCB2, CHST14, UBR1, STRC, ARHGAP11A, GOLGA8A, TTBK2, ANKRD63, CHAC1, APBA2, BAHD1, RPAP1, JMJD7, ARHGAP11B, AQR, GOLGA8G, CHRNA7, TMEM62, BMF, CATSPER2, CHRFAM7A, EIF2AK4, TMEM87A, MAPDA, PLA2G4F, LRRC57, TSLIG3B, AVEN, EMC7, HAUS2, EMC4, EXD1, RASGRP1, DLL4, CAPN3, RPUSD2, RAD51, KNSTRN, HERC2, SNAP23, SRP14, ZNF770, LCMT2, PLA2G4B, GOLGA8F, KNL1, LPCAT4, VPS18, CDIN1
Column: NIHMS517488-supplement-5.xlsx-del_genes_annotated_UCEC_txt-15q15_1
Caption: to 95 in endometrial cancer; 42% were amplification peaks and 58% were deletion peaks; **Supplementary Table 3**

Genes (37): CNDP2, CBLN2, SOCS6, CCDC102B, CTDP1, GALR1, MBP, DOK6, CNDP1, SMIM21, RTTN, NETO1, NFATC1, CD226, DIPK1C, ATP9B, RBFA, KCNG2, SLC66A2, TXNL4A, SALL3, TSHZ1, TIMM21, FBXO15, ZNF516, ADNP2, HSBP1L1, CDH7, PTGR3, TMX3, CDH19, ZNF236, DSEL, ZNF407, CYB5A, PARD6G, C18orf63
Column: NIHMS517488-supplement-5.xlsx-del_genes_annotated_UCEC_txt-18q23
Caption: to 95 in endometrial cancer; 42% were amplification peaks and 58% were deletion peaks; **Supplementary Table 3**

Genes (60): CRACR2B, CD151, LSP1, DEAF1, SIGIRR, PSMD13, RNH1, CIMAP1A, IRF7, CTSD, SYT8, KRTAP5-2, BRSK2, MOB2, IFITM3, TOLLIP, TSPAN4, PKP3, TMEM80, KRTAP5-4, POLR2L, EPS8L2, RIC8A, ANO9, IFITM1, PTDSS2, DUSP8, TALDO1, AP2A2, DRD4, B4GALNT4, LRRC56, TNNI2, LMNTD2, MUC5B, KRTAP5-3, GATD1, SCT, CHID1, IFITM5, NLRP6, CDHR5, CEND1, SCGB1C1, MRPL23, PGGHG, MUC2, KRTAP5-6, PNPLA2, KRTAP5-5, KRTAP5-1, RASSF7, PIDD1, BET1L, IFITM10, TNNT3, SLC25A22, RPLP2, IFITM2, MUC6
Column: NIHMS517488-supplement-5.xlsx-del_genes_annotated_UCEC_txt-11p15_5
Caption: to 95 in endometrial cancer; 42% were amplification peaks and 58% were deletion peaks; **Supplementary Table 3**

Genes (13): ZNF324, ZBTB45, ZNF497, A1BG, MZF1, SLC27A5, ZNF837, CHMP2A, ZNF584, ZNF446, UBE2M, ZNF324B, RPS5
Column: NIHMS517488-supplement-5.xlsx-del_genes_annotated_UCEC_txt-19q13_43
Caption: to 95 in endometrial cancer; 42% were amplification peaks and 58% were deletion peaks; **Supplementary Table 3**

Genes (274): CELA2B, RBP7, CDA, PADI4, OR4F5, TMEM278, TNFRSF1B, PADI1, ERRFI1, NPPA, MRTO4, AADACL3, PLOD1, TNFRSF8, AKR7A3, RER1, CPTP, SLC2A5, CDK11A, ICMT, H6PD, PADI3, SKI, TMEM201, NECAP2, PUSL1, ANGPTL7, VWA1, CAPZB, PGD, SAMD11, DRAXIN, TMEM82, SZRD1, ALPL, FBXO2, C1QTNF12, RPL22, ACAP3, TMEM240, OTUD3, KIAA2013, PRAMEF17, ALDH4A1, CLCN6, PRAMEF9, EMC1, HNRNPCL1, CLSTN1, TNFRSF4, SRARP, NBL1, PRAMEF15, PEX14, NMNAT1, PLA2G2A, CEP104, PRKCZ, ESPN, SLC66A1, SDHB, DNAJC16, ATAD3A, SSU72, CENPS-CORT, CORT, NOC2L, DDOST, FHAD1, MFAP2, HES2, VAMP3, SH2D5, PRAMEF10, MMP23B, OR4F29, MICOS10, SLC35E2B, MXRA8, FBXO42, ATAD3C, CA6, CLCNKB, CTRC, MTOR, PRAMEF14, HES3, LDLRAD2, CAMK2N1, TARDBP, GNB1, FNDC10, PADI6, SPATA21, ARHGEF19, AJAP1, CDC42, CELA3B, TNFRSF9, TNFRSF25, FAM43B, EFHD2, ECE1, TTC34, SLC25A34, NADK, KCNAB2, RNF223, TPRG1L, PRAMEF19, B3GALT6, SCNN1D, PLA2G5, HTR6, WNT4, DVL1, SLC25A33, TTLL10, C1orf174, ANKRD65, PRAMEF8, PER3, PDPN, MORN1, UBE2J2, WRAP73, DISP3, UBR4, PLEKHG5, AGRN, HSPG2, INTS11, HSPB7, SPSB1, SPEN, FBXO6, ZBTB17, AURKAIP1, PLCH2, AADACL4, SLC2A7, EXOSC10, RAP1GAP, PLA2G2F, UTS2, C1orf159, KLHDC7A, C1QA, SDF4, PLEKHN1, CASP9, TNFRSF18, CELA2A, PRAMEF11, PINK1, PEX10, PERM1, AGMAT, CDK11B, DDI2, LRRC47, TMCO4, C1QB, ARHGEF10L, PADI2, ACTL8, TNFRSF14, HES5, CPLANE2, ZBTB40, KIF1B, MASP2, PRAMEF7, PRAMEF22, MTHFR, FAAP20, LRRC38, MEGF6, ENO1, USP48, MRPL20, TMEM52, PRXL2B, EPHA8, EPHA2, FAM131C, ZBTB48, RNF207, PLA2G2E, AGTRAP, ACTRT2, EIF4G3, PARK7, DFFB, NBPF3, MAD2L2, FBLIM1, MIB2, GABRD, TAS1R2, PLA2G2D, MUL1, UQCRHL, AKR7L, NOL9, VPS13D, SRM, FBXO44, KLHL17, CLCNKA, IGSF21, KLHL21, HES4, KAZN, DNAJC11, NPHP4, LZIC, TAS1R1, ARHGEF16, CALML6, VWA5B1, UBXN10, ATP13A2, MICOS10-NBL1, PRAMEF4, MMEL1, DFFA, TMEM51, CTNNBIP1, KIF17, CROCC, PRAMEF6, CASZ1, TP73, CFAP74, PRAMEF5, UBIAD1, PIK3CD, PLA2G2C, ISG15, CCDC27, MFN2, RERE, NPPB, RNF186, UBE4B, OR4F3, CCNL2, SLC45A1, IFFO2, PRAMEF20, DHRS3, NBPF1, MIIP, PLEKHM2, C1QC, GPR153, PRAMEF13, TAS1R3, CELA3A, PRAMEF1, GPR157, AKR7A2, CFAP107, RCC2, ACOT7, ATAD3B, THAP3, PAX7, PANK4, CIROZ, PRAMEF2, PRAMEF12, HP1BP3
Column: NIHMS517488-supplement-5.xlsx-del_genes_annotated_UCEC_txt-1p36_21
Caption: to 95 in endometrial cancer; 42% were amplification peaks and 58% were deletion peaks; **Supplementary Table 3**

Paper: PMC3966983 (part 11 of 12)
